Paper: PMC8421549
Gene lists read by software from the paper's tables and supplementary files (Rummagene). Names were converted to human gene symbols, whatever the organism studied; row order is not kept.

Column: Table_2.xlsx-Sheet1-Genes_associated_with_cells_migration_obtained_from_GSEA
Caption: in Figures 6B, C. Thirty-three migration-associated genes were expressed by C2_Mature osteoclasts (Figure 6D, **Supplementary Table 2**)  Migration-associated genes  Click here for additional data file
Genes (1441): LGALS9, TP53INP1, GPLD1, CXCL17, CRB2, RNF41, PLAT, ENPEP, NKX2-3, TGFBR2, CDK1, ARX, CAPN7, CCL14, CXCL1, ITGB1BP1, CXCL3, SEMA3D, FBXW7, ADAM8, PATZ1, MITF, INSR, CALR, ACVR1C, ITGB3, TAC1, CTHRC1, PODN, DRGX, SELL, FGF18, CTNNA3, MARVELD3, FGF23, THBS4, PROS1, GP2, SGK3, CCR3, ADGRG3, FLRT3, SDCBP, CORO1C, DEPDC1B, CXCL10, ENG, LGALS8, GTSE1, RIN3, DOK2, PIK3CG, XCR1, ARHGEF16, SEMA4D, CSF1R, S100A9, BAG4, ARPC5, S100A7, BAMBI, MSN, VIL1, FPR2, ADIPOR1, ACKR4, APPL1, PXN, FGF19, B4GALT1, DCN, MYO1G, PTP4A1, DNAJA4, RAC1, PTGS2, HRH1, VEGFC, DDR1, AKAP12, STK39, NFE2L2, TMSB15A, VASH1, PGF, APC, MTUS1, GAB1, APEX1, MYH9, CLEC7A, PPIA, ANO6, RTN4, SDC1, RAP2A, JAM2, EMX2, EMP2, RAPGEF2, CD99L2, S100P, RPS19, DOCK10, HAS1, HDAC9, SCG2, ELP5, BARHL2, SLC8A1, PTK7, AKT1, PDLIM1, AFDN, KANK1, PTAFR, TPBG, DEFA1B, CDK5R1, PIK3C2G, CD99, FBXO5, CALCA, OXSR1, KLF4, PLPP3, HTR2B, SP1, PECAM1, ITGB4, MISP, APC2, SPATA13, CLDN19, SEMA6D, AGER, DNER, NR4A2, JCHAIN, SH3BP1, ITGAV, SERPINE2, ANG, PPBP, CNR2, RIC8A, MAG, ARHGEF2, CXCR3, UNK, PPP3CA, TRPM4, PSEN1, DEFB104B, CD300A, ARHGAP35, PF4, ASTN1, CXCL8, SST, DRD2, VCAM1, LDB2, F2, SAA1, SMOC2, SELP, PEAK1, ABI2, VAV3, HMGB2, CUL3, RHOU, RASGEF1A, CD9, GCSAM, ITGAM, RIPK3, RND2, ROCK2, NEXN, PLCG1, HDAC5, FGF3, PIK3R1, CEACAM6, FOLR1, LYN, MEGF9, PAFAH1B1, TNFRSF10A, SFRP1, SDCCAG8, CD151, EXT1, BMP4, ONECUT1, MIA3, CGA, SCAI, ASAP3, ANKS1A, PDPN, SLC7A8, HYAL2, CYP1B1, PLA2G7, CDH5, DUSP1, MINK1, ITGA11, HYAL1, SIX2, XG, TNFSF11, LAMA2, NEDD9, SLIT2, SLC7A11, PLXNA2, PDCD10, DCC, C5AR1, CHGA, MPP1, PTPRR, EDN1, RECK, VAV2, PDGFRA, MAP4K4, PODXL2, HOXB9, KIRREL3, PRR5L, ITGA2, CDC42, PDILT, LCK, S100A12, SRGAP2, CCR4, CCL17, SEMA5A, RHOB, FAM89B, NF2, CASS4, RPS6KB1, EPHA8, ACE, SLC7A9, IL1B, PLXNB2, CD2, DMTN, PTPRC, RAP2B, IQSEC1, TNN, DACH1, ATP1B3, DLC1, DAPK2, ADORA1, ATP1B1, MMP1, RHOQ, GCSAML, ADGRA2, STAT5B, SLC16A3, SORL1, NOG, SASH1, RAP2C, PRKCI, FAT2, SIX3, PTK6, MAPK3, DAB2, RHOH, ARID5B, SLC9A1, WWC1, PRKCA, RHOBTB3, NOS3, ARHGDIB, DAB2IP, PRCP, CYP7B1, ALX1, F10, ITGA4, HES1, ITGAX, ARHGAP4, ABI3, TBXA2R, SETD2, ESAM, ADIPOQ, GNRH1, TCAF1, PTK2, CD244, FOXN1, FUZ, SFRP2, PTEN, IL17A, GCNT1, SYNJ2BP, PTPRK, HMOX1, SH3RF1, CXCL2, JAG1, GOLPH3, RGCC, WNT7A, TIMP1, GRB7, ANGPTL3, KIAA0319, CD2AP, PIP5KL1, SLC7A6, TNFRSF10D, CD34, BST1, FGF9, IGFBP3, MSTN, EPHB4, MCC, LAMB2, IFITM1, FER, RARRES2, ADGRB1, LIMA1, NUMB, CRKL, SHH, FOXC2, TOR1A, SOX1, ITGA5, NTRK2, PFN1, CXCL12, PRKCQ, CIB1, VAX1, CEACAM1, PLCG2, SNAI2, LMNA, CCL19, CRK, ARC, GSX2, CCL25, STAP1, CXCL9, FGF16, PTPRO, SGK1, CD81, MEGF8, PRKD1, MGAT5, HIF1A, PRSS37, CCL26, RAB1A, JCAD, FGF4, CXCR4, TNFAIP6, PODXL, GBF1, PDGFRB, CCK, RET, MIEN1, PARP9, PLEKHO1, ARSB, ZMYND8, RDX, ARHGAP24, VTN, ABHD2, ZRANB1, BSG, SOX17, RRAS, MTA2, MIIP, NOX4, PRTN3, LRP1, COL1A2, SBDS, LIMCH1, KANK2, STRIP2, KITLG, LPAR1, TRIM32, ADAM9, BMPR1A, XCL2, DIXDC1, GRN, ARPC5L, CCBE1, TNF, SYK, GPI, RUFY3, STK26, MAP2K3, VAV1, ONECUT2, GBX2, CDC42BPA, SHTN1, DEFB124, AMOTL1, SCYL3, SELENOK, IL16, SMO, ROR2, KLRC4-KLRK1, ITGAL, TGFB2, OLR1, STK4, AVL9, FCAMR, CSF3R, AKT3, TIAM1, DEFB109B, MSMP, ITGBL1, BMPR2, FOXG1, MACF1, SEMA4C, BMPER, EGF, GPC6, OR51E2, PTPRJ, ACVR1, CEMIP, TGFBR1, ADIPOR2, MAPRE2, LOXL2, RHOG, CDH1, PDGFA, LCP1, TRIM55, RELN, IGF1R, SINHCAF, GDNF, GADD45A, FOXC1, NISCH, ARPIN, PTPN6, SLC3A2, CRIPTO, GRB2, TMSB15B, MAP2K5, NOD2, CCL2, FMNL2, SEMA6B, KIF14, IL10, CCDC88A, PIP5K1A, SLAMF8, EPHA4, PDPK1, PRKCD, KRIT1, TPM1, NFATC2, ARTN, DNM1L, LGR6, ACAP3, EGFR, EPCAM, MGAT3, MIXL1, SMURF2, SEMA4B, FSTL1, JAGN1, FSCN3, SYDE2, ALOX12, PTPN11, SEMA6A, WNT4, NKD1, ACTG1, NCKAP1, PDGFB, CD24, FUT4, NTF3, TGFBR3L, BRAT1, WDR1, DOCK8, CEND1, SMAD7, SCRIB, PLCB1, SEMA3F, IL4, APOA1, TNFSF18, XCL1, LMO4, SOD2, CEACAM8, ATP1B2, MAPRE1, MAGI2, TSPAN11, PLXNC1, OPHN1, FUT8, CXCL14, GPC2, NUP85, ITGA1, MARK1, CKLF, NR2F2, CXCL5, CORO6, NODAL, SERPINF1, ANGPT4, PRKCZ, MOSPD2, ZAP70, DBH, PPM1F, FLNA, SSTR4, TTBK2, EPHB3, FGF20, DEFB130B, IL24, ADAMTS1, ITGB1, PRSS56, LRP8, ERBB4, CXCR5, CLDN4, RHOC, CXCR2, C8orf44-SGK3, NR2E1, TBX21, GREM1, HRG, HRAS, HBEGF, NHLH2, GYPA, PIK3CA, PTK2B, CCL23, F2R, CD63, RAC2, CORO1B, CDK5, GFRA3, CCN1, MST1, LAMA1, PLEKHG5, EPB41L4B, ZNF580, GATA2, FOXE1, SEMA5B, CHRD, GLG1, CCL20, SNAI1, PLXNA1, POMGNT2, MMP7, HACE1, MCU, NR4A3, ANXA3, S1PR1, OVOL2, CXCL6, SATB2, NEXMIF, CCL7, ADAM15, TUBGCP2, UNC5C, LEF1, SPN, AIMP1, IL6, EDNRB, TACSTD2, INS, LIMD1, AUTS2, SMAD3, BST2, GPR15, FEZF2, CARMIL1, ADRA2A, CRTAM, MAP1B, LPXN, ZNF304, CCL28, TLX3, INSL3, SIX4, SULF1, APP, PIK3C2B, CCRL2, CARMIL2, SEMA4F, PLP1, SPDL1, TAOK2, SRGAP3, RHOA, TMEM201, SRGAP2C, AIRE, ELP3, IGL, ST3GAL4, CLDN3, STK10, DEFB103B, TGFB1, VEGFD, FGF1, CELSR1, KIT, DOCK7, PAK4, LAMC1, SOX9, KLRK1, ARHGEF39, ACVRL1, SEMA4G, PKN1, ADGRG1, FOXO3, SPAG9, SEMA3E, ADAMTS9, ALOX5, NCKAP1L, FOXJ1, LAMA3, AGTR1, ELMO3, ARF6, FGF6, FGF5, UMODL1, ID1, BTG1, GTPBP4, ANLN, EPX, CCL16, TGFBR3, RRAS2, PRPF40A, PTPRT, ROCK1, RACK1, APOH, RHOJ, APOB, DCDC2, PF4V1, BCL2, CXCL13, STC1, ASCL1, SP100, MEOX2, AIF1, P2RY1, ANXA6, USP17L2, P2RY12, CCL22, CPNE3, PHLDA2, WASF2, PDE4B, MAPK1, TNFAIP1, CD84, PDCD6, CCL11, RERE, SACK1H, RAB13, IRS2, DDRGK1, PARVA, BARHL1, KNSTRN, GPR183, LGALS12, NDRG4, CCL3, S100A8, S100A14, RHOF, FSHB, USP9X, BIN2, BDKRB1, PIKFYVE, MCTP1, FEZF1, NET1, MADCAM1, LAMA5, GPM6A, RND3, TBX5, HDAC7, HCK, EGR3, USP45, LRRK2, MCAM, ENPP2, EVL, CAP1, KIF20B, TMSB4Y, CCL3L1, PIK3CB, AGT, LURAP1, CTSH, DEFB103A, CER1, DUSP3, MECP2, MACIR, RAB25, STAT5A, LRCH1, RHOV, CDK5R2, CLDN1, FUT7, ELMO1, FRMD5, LOX, FGF22, CREB3, SPARC, HSPB1, CDH2, FAP, BIN3, MERTK, ZFAND5, ARF4, SLK, PRSS3, IGFBP6, CD74, AXL, ABL1, CXCR1, NTN1, PIK3R3, PIK3CD, GPX1, RIPOR1, DUSP10, ETS1, LAMB1, LRIG2, PBLD, SUN2, ARHGEF7, TNFRSF18, PPARD, DEFB4A, NF1, ALKBH1, C3AR1, KRT2, SDC3, SLC7A7, GYPC, NBL1, NDEL1, EPHB1, PROX1, CCL4, EPHA1, DUSP22, TRPM2, LDB1, ATOH1, IGFBP5, MMP9, ELP6, ITGA3, TNFSF12, FLCN, TMSB4X, ITGB7, GPR15LG, MRTFA, CEACAM3, OLIG3, TCAF2, LRRC15, NANOS1, EFHC1, KIF2A, PYCARD, LYST, DCHS1, GCNT2, PTPRU, ADAM17, GPER1, NTRK3, SPEF1, CD44, PTGER4, CEP43, VPREB3, FSCN1, PREX1, PFN2, FBXO45, MYD88, WNT11, SDC4, PPIL2, LEP, PRKD2, ATP2B4, PSTPIP2, TMEM18, VPREB1, CCL3L3, SRCIN1, MYO1C, SVBP, AMOT, GP6, MTOR, PALLD, CD248, CBLL1, BCL11B, ABCC1, TNR, IFNG, JAML, MDK, MST1R, ZC3H12A, CLDN5, ATOH8, CCL21, SFTPD, NUS1, PEX7, MDGA1, BCAR1, FBXO31, NAV1, PHOX2B, FN1, NOTCH1, SLC8B1, CD40, CCL15, ITGB8, FAT1, PTP4A3, SLC12A2, COL1A1, CH25H, S100A11, CCL1, MIF, SIRPG, PLK2, PIK3C2A, FUT1, PRKG1, CCR6, MEAK7, USH2A, PPP1R9B, AKT2, NRCAM, NDE1, GPC5, CXCL11, CENPV, PSG2, LAMC2, NTNG1, CAMK2A, FGF10, MYADM, PML, TUBB2B, ACVR1B, GPC3, HDAC4, SRGAP2B, TWIST2, FADD, MESP1, RAB11A, DPP4, BMP5, STARD13, WASHC1, PDXDC1, WNK1, SELPLG, FSCN2, SEMA3G, SOX14, PSG1, LHX1, ICAM1, EFNA1, PDGFD, IL6R, NKX6-1, CAV1, LGMN, RFFL, SYNE2, MYLK, DOCK5, FGF2, SOX18, FMNL3, DRD1, ADD2, RNF20, CSNK2B, TNFRSF11A, JAM3, GPC4, SOX10, IL27RA, VEGFB, ZNF703, ATP5F1A, LAMC3, ABHD6, FERMT1, IGLL1, THBD, APOE, EPHA3, CD300H, ROBO4, CCR8, RND1, GYPB, PTN, ADAM10, ATP8A1, BAX, CCAR1, AMOTL2, FUT9, PHLDB2, CERS2, PPIB, CX3CL1, PAK5, SOX8, ZEB2, HAND2, ANGPT1, EDN3, TREM1, CCKAR, PRKX, RREB1, UMOD, SLC16A8, RADIL, SLC16A1, NRTN, ALOX15B, ARL13B, LHX6, PKN2, NSMF, SEMA7A, ITGB6, LBP, NHERF1, NCK2, FGF17, OSBPL8, GLUL, C1QBP, TMIGD1, IL33, NTN4, PPARGC1A, TJP1, CLEC14A, FOXB1, IL34, ADA, CCN3, IL12B, PCM1, NDN, CAMK2B, FYN, CSF1, GSTP1, ZNF609, CD177, GSK3A, SEMA3C, PLXNB3, MMRN2, NRG3, F2RL1, JAK2, FOXF1, EFNB2, CCR7, LAMA4, PADI2, NIPBL, SH3KBP1, TOP2B, ADGRL3, MET, FGR, TBX20, GAS6, LAMTOR2, DLG5, TIRAP, FOXP1, TIE1, S100A2, TRIP6, EPPK1, INPP5D, CELSR2, EDN2, NLRP3, SRPX2, SCARB1, ADORA3, COL5A1, GNAI2, ATP7A, ACTN4, WNT5A, BMP10, SEMA4A, ZMIZ1, CD200, THY1, DAG1, GDF2, FLT4, FGF7, TREM2, FGFR1, DLL4, TRIM46, DNAI3, FCER1G, MMP12, PKN3, ULK4, MMP14, ATP5F1B, MEGF10, POU4F1, TYRO3, SPRY2, BMP7, TNFAIP3, USP9Y, SMIM22, CCR10, GPC1, PDGFC, SRC, EPB41L5, NKX2-1, SPRED1, PEX13, CCN4, MYO18A, CITED2, ISL1, PTPRM, TSPO, CXADR, ACKR2, THBS1, XBP1, TNFRSF10B, CCR1, PAK3, MMP28, FAM107A, FGFBP1, FOXO4, STK24, IL23A, MEF2C, DEFB104A, ARID2, CXCR6, IL17RC, TMIGD3, SSH1, GLIPR2, TEK, HTR6, SHC1, PPARG, INSM1, LDLRAD4, P2RX4, PHACTR4, BEX4, IGF1, APELA, DOCK1, DDR2, C5, USP33, DPYSL3, PRKCE, CLASP2, ADGRE2, TESK1, MAP3K3, CD200R1, PTPRF, PRAG1, ANXA1, CSPG4, GBA1, RBFOX2, DPEP1, PTPRG, FGF21, IL12A, POU3F3, PARD6B, SRF, TNFRSF14, ATRNL1, NTNG2, CLIC4, PAXIP1, CCL5, POSTN, GJA1, STRAP, SRGAP1, CDH13, WNT5B, SCRT2, ATM, PAK1, AJUBA, F3, PIK3R2, GPNMB, SCRT1, CCR9, SIRPA, PLXNA4, VEGFA, SIRT1, HSD3B7, ITGA2B, MYOCD, MAZ, PLXNB1, CCL18, SH3RF2, DGKZ, SMPD3, FMNL1, DCX, SEMA3B, NDNF, IQGAP1, NR4A1, OSGIN1, LGALS3, FGF8, RIN2, CCL8, POPDC1, LRP5, H2BC1, TMSB10, LRP12, PTPN23, HSPA5, SELE, ACKR3, AAMP, FZD3, DOCK4, SYDE1, DAPK3, ECM1, EVX1, YES1, PLAA, SEMA6C, CD48, CAMSAP3, DMRT1, TUBB2A, SDC2, CORO1A, KCTD13, RHBDF1, AGO2, SGPL1, IGSF10, ITGA6, CCL24, RIGI, EMC10, F7, CEACAM5, KRT16, CTNNA2, FGFR4, APPL2, FGF13, BCAS3, ELMO2, DDT, CCL13, GNA12, RIPOR2, CCR5, PLXNA3, VANGL2, ITGB2, CDC42BPB, PLET1, WDPCP, SLC7A10, NRP1, FLRT2, MBOAT7, CXCL16, ASTN2, SLURP1, L1CAM, CARD10, CCN2, CTTN, HAS2, EMILIN1, JUP, PHACTR1, DEFB130A, MYOC, FUT3, MARK2, VSIR, SHROOM2, SPNS2, F11R, MCOLN2, ZP3, PHB2, CYRIB, NAV3, TERT, DEFA1, GPSM3, CTNNA1, SIX1, EPS8, IL1R1, TMEFF2, FAM110C, EFNB1, GFUS, PLAU, LAMB4, NARS1, PLA2G1B, HOXA7, SEMA3A, DDIT4, VCL, SWAP70, FLT1, DAB1, DNAAF4, DCLK1, WASL, CCL27, CMKLR1, MAPK15, AKIRIN1, FERMT2, SPOCK1, BMERB1, CD47, POU3F2, ATRN, ADARB1, IDH2, SOS1, RCC2, NOX1, FERMT3, TBX1, TWIST1, TRIB1, HMGB1, KDR, PITX2, GRB14, CD58, COL3A1, STX4, LAMB3, CLASP1, TMEM102, CDKL5, CD274, CLN3, PIP5K1C, ARRB2, HGF, ADTRP, CX3CR1, NRP2, NCK1, TAFA4, HOXA5, DISC1, TBCCD1, SACK1D, RHOD, PLXND1, AGTR2, GLI3, ELANE, FFAR2, SLC7A5, PLVAP, ZNF268, TRADD, CCR2, BMP2, GIPC1, ANGPT2, APOD, SERPINB3, ADAMTS12, HDAC6, SPHK1, SERPINE1, EPHA2, STAT3, C5AR2, AZU1, CCDC141, ROBO1, IRAK4, CAMK1D, GATA3, ITGB5, SRP54, EFS, HEXB

Column: Table_2.xlsx-Sheet1-Genes_associated_with_cells_migration_obtained_from_osteoclasts_in_our_data
Genes (71): ICOS, TNFRSF12A, SIRPA, NETO2, IDE, EPHB2, NECTIN2, CXCL16, MIF, ERFE, EFNB1, VEGFA, CLEC2D, ALOX5AP, RPS19, CD44, CCL20, CD96, TNFRSF11A, ADRB2, COPA, CD86, NOTCH1, CCR1, APP, TNFRSF10D, LIF, FZD1, VEGFB, CSF1, GAL, SLC7A1, FZD5, PILRA, GRN, RIPK1, ALCAM, NECTIN4, LSR, LCK, TNFRSF14, HEBP1, SPN, LILRB4, DAG1, SEMA7A, NOTCH2, PTGER4, CKLF, SELPLG, LRP1, TNFRSF9, SEMA4D, CD47, DPP4, FAM3C, PLXND1, TNFSF13B, XPR1, HAVCR2, CADM1, LTB, FPR3, CD58, HBEGF, LTBR, ADGRE5, SELL, SLC1A5, VSIR, IL15

Column: Table_2.xlsx-Sheet1-intersection
Genes (33): CCR1, SEMA4D, RPS19, PLXND1, CXCL16, EFNB1, APP, VEGFA, VSIR, LRP1, SELPLG, PTGER4, CD44, MIF, SEMA7A, SPN, LCK, DAG1, TNFRSF10D, CD58, NOTCH1, CD47, CCL20, SELL, CSF1, VEGFB, CKLF, HBEGF, DPP4, TNFRSF14, SIRPA, GRN, TNFRSF11A
